Paper: PMC9178201
Source: Rummagene, which extracts columns of genes from supplementary tables. Genes are given as human symbols even where the study used another organism, and not in the table's order.

Column: Table_1.xlsx-gene_expression-Unnamed_1
Caption: as upregulated by chronic GFJ consumption. The fold-change values varied from −1.35 to 1.43 (**Supplementary Table 1**)  Click here for additional data file
Genes (1272): AAK1, ABCA5, ABCC6, ABCD3, ABHD17A, ABHD5, ABLIM1, ABTB3, ACACB, ACADSB, ACADVL, ACO2, ACOT11, ACSM5, ACVRL1, ADA2, ADAM15, ADAMTS10, ADAMTS15, ADAMTS18, ADD3, ADGRB1, ADM, ADPGK, ADRA2C, ADTRP, AFMID, AGBL4, AGFG1, AGGF1, AGPAT2, AGPAT3, AGTR1, AIM2, AK2, AKR1C1, AKR1C3, AKR1C4, AKT3, ALDH18A1, ALDH3B1, ALDH3B2, ALDOA, ALDOC, ALOX5, ALPK3, AMMECR1, ANAPC16, ANAPC4, ANG, ANKH, ANKHD1-EIF4EBP3, ANKK1, ANKMY1, ANKRD11, ANKRD12, ANKRD20A1, ANKRD30B, ANKRD53, ANKS6, ANO5, ANP32A, ANXA2, AP1M1, AP2A2, AP2S1, APBA1, APBA2, APCDD1, API5, APOBEC3A, APOBEC3B, APOL5, AQP9, ARHGAP12, ARHGAP23, ARHGAP33, ARHGAP42, ARHGEF3, ARHGEF4, ARHGEF40, ARID1B, ARID5B, ARK2N, ARL6, ARRB1, ARVCF, ASIC4, ASPM, ATF3, ATF5, ATG16L1, ATG2B, ATOH8, ATP13A3, ATP2B3, ATP2B4, ATP5IF1, ATP5MF, ATP5MJ, ATP6V0B, ATP6V0D1, ATP8A2, AUTS2, AXIN2, AZI2, B3GAT1, B3GNT9, BASP1, BBIP1, BBS2, BCAS1, BCKDHA, BCKDHB, BCKDK, BCL11B, BCL9L, BET1, BGN, BHLHA9, BICDL1, BIRC5, BLTP1, BLVRA, BLVRB, BOD1L1, BPIFB2, BRI3, BRMS1L, BSPRY, BST1, BST2, BTBD6, BTBD7, BTBD9, BTK, BTNL2, BTRC, C11orf21, C12orf57, C16orf54, C19orf38, C1orf115, C1orf162, C1orf21, C1orf56, C20orf173, C3AR1, C3orf18, C5orf58, C5orf63, CACFD1, CALY, CAMK1, CAPG, CAPN15, CAPN5, CAPNS2, CAPRIN2, CARNS1, CASK, CASZ1, CBX7, CCDC102B, CCDC66, CCDC7, CCDC85C, CCL2, CCL3, CCL3L3, CCNB2, CCND2, CCNL2, CCR1, CCR2, CCT8L2, CD14, CD163, CD180, CD2, CD247, CD300E, CD320, CD33, CD37, CD38, CD3E, CD3G, CD6, CDA, CDC42EP1, CDC42SE1, CDC42SE2, CDH12, CDH15, CDHR1, CEBPA, CEBPE, CENPF, CENPM, CENPW, CEP290, CEP95, CERS6, CES1, CES3, CFAP36, CFAP97, CFB, CFP, CHCHD7, CHMP2A, CHRD, CHRFAM7A, CHRM4, CHRNA2, CHRNA9, CIITA, CIMAP2, CIMIP5, CIMIP6, CINP, CISH, CKLF, CLCN5, CLDND2, CLEC11A, CLEC18B, CLEC2D, CLEC3B, CLEC4D, CLEC4E, CLEC7A, CLMN, CLSTN3, CMPK2, CMTR1, CNP, CNPY3, CNRIP1, COA5, COL2A1, COL6A2, COL8A2, COL9A3, COMMD9, COMT, COPZ1, CORO2A, COX11, COX8A, CPLANE1, CRISPLD2, CROCC, CRPPA, CSF2RA, CSF3R, CST3, CST5, CSTA, CSTB, CT45A5, CTLA4, CTSB, CTSC, CTSH, CTSZ, CUL9, CUX2, CXCL1, CXCL10, CXorf49B, CXorf65, CYBRD1, CYFIP1, CYFIP2, CYP26C1, CYP2S1, CYTIP, DAGLB, DAZAP1, DCAF10, DCP1A, DDAH1, DDB2, DDR1, DDRGK1, DDX10, DDX3Y, DDX6, DEFB104B, DEFB132, DEFB135, DENND11, DENND5A, DENND5B, DGAT2, DGCR2, DGKD, DHFR, DHRS12, DHRS3, DHRS4, DIO1, DIPK2B, DIXDC1, DKKL1, DLL1, DMKN, DNAAF3, DNAJB14, DNAJC6, DNASE1L1, DNM3, DNTTIP1, DOC2A, DOCK10, DOCK9, DOK3, DOLPP1, DORIP1, DOT1L, DRAM1, DRC11, DRC2, DRD4, DSP, DUOXA1, DUSP14, DYRK1B, DYRK2, DYSF, DZIP1, E2F2, E2F8, EBLN2, EBP, EGFL8, EID2, EIF2A, EIF3D, EIF4E2, ELP5, EMILIN2, EMP1, ENTPD2, EP400, EPHA4, EPHB2, EPS15, EPSTI1, ERP44, ETS1, ETV7, EVL, FAAH, FABP5, FADS1, FAHD1, FAM107B, FAM117A, FAM131B, FAM133B, FAM163A, FAM167A, FAM169A, FAM180A, FAM222B, FAM76A, FAP, FAR2, FBH1, FBXO21, FCER1G, FCGR2A, FCGR2C, FCGRT, FCHSD2, FIBP, FIG4, FKBP1A, FLCN, FNBP4, FOXP1, FOXP4, FOXQ1, FPR1, FPR2, FPR3, FRAT1, FRS2, FSCN1, FTSJ1, FUCA2, FUOM, FZD2, GADD45G, GAGE7, GAL3ST4, GALK1, GANC, GAPT, GATA3, GATAD2B, GATC, GBP5, GDPD3, GFOD1, GFRA2, GHRL, GIMAP4, GIPC1, GK, GLDC, GLI2, GLIPR2, GLT1D1, GLYATL1, GM2A, GMPR2, GNAZ, GNB4, GNG5, GNLY, GNPDA2, GOLGA6C, GOLGA6L6, GOLGA6L9, GOLGA8A, GPAM, GPR162, GPR180, GPR183, GPR35, GPRIN3, GRAMD4, GRK7, GRM2, GSAP, GTF2H2C_2, GTF3C3, H1-10, H1-5, H2AC13, H2AC25, H2BW2, H3-3B, H3C11, H3C13, H3C15, H3C3, H3C4, H3C7, H3C8, H4C12, H4C9, HAAO, HABP4, HAUS5, HAVCR1, HBB, HBM, HBS1L, HDAC5, HDGFL3, HECA, HELZ2, HENMT1, HERC6, HGF, HK3, HLA-DMA, HLA-DRB1, HLA-DRB5, HLX, HM13, HNMT, HNRNPDL, HOMER3, HOPX, HOXC4, HOXC8, HOXD3, HP, HPR, HPSE, HRH4, HS3ST3B1, HSBP1, HSD3B7, HSF2, HSP90B1, HSPA12B, HSPA1A, HTRA1, HVCN1, HYCC2, IFFO2, IFI30, IFI44L, IFI6, IFIT1, IFIT2, IFIT3, IFITM1, IFITM2, IFNL2, IFTAP, IGLL5, IKBKE, IKZF1, IKZF2, IL13RA1, IL18R1, IL18RAP, IL1RN, IL22RA1, ILF3, IMPA2, INPP5F, INSIG1, INTS14, INTS6L, IPO11, IQCF3, IRF3, IRF5, ITGA6, ITGB2, ITGB7, ITK, ITM2C, ITPR3, JAK2, JAKMIP2, JCHAIN, JOSD1, JPT1, JRKL, JUN, JUNB, KAT2A, KCNJ15, KCNQ1, KCNT1, KCTD12, KCTD15, KDF1, KHDRBS3, KIAA0825, KIAA0930, KIAA1958, KIF19, KIF21B, KIF22, KIF23, KIF3A, KIFC2, KIR2DL2, KIR2DL4, KIR2DL5A, KIR2DS4, KLC4, KLF12, KLHDC1, KLHDC7B, KLHL15, KLHL27, KLRB1, KMT2A, KNL1, KRABD3, KRT78, KRTAP4-1, KRTAP5-6, LACTB, LAMA4, LAMB1, LAMP2, LAP3, LBH, LCK, LDHA, LGALS9C, LHFPL1, LILRA3, LILRA5, LILRB3, LILRB4, LILRB5, LINGO2, LINS1, LIX1L, LOC728743, LRCH3, LRFN3, LRG1, LRMDA, LRP1, LRRC14B, LRRC59, LRRC75A, LRRC8C, LRRK1, LRRN3, LTBR, LTF, LUC7L2, LURAP1L, LY6E, LY86, LY9, LYL1, LYPD6, MAF, MAFB, MAGEH1, MANEA, MAP2K6, MAPK1IP1L, MAPK4, MARCO, MARVELD1, MBD5, MBLAC2, MBOAT7, MC1R, MCEMP1, MCF2L, MCOLN1, MCPH1, MDFIC, MECP2, MED20, MED23, MED4, MEFV, MEI1, MEOX2, MEX3C, MFSD8, MGA, MGST1, MGST2, MICU3, MILR1, MISO1, MKI67, MKNK2, MLF1, MLLT3, MLLT6, MMP1, MMP14, MORC4, MOSPD3, MOXD1, MPEG1, MPP3, MRC1, MROH9, MRPL23, MRPL28, MS4A4A, MSANTD3, MSRB1, MSRB2, MT1B, MT1E, MT1F, MT1M, MT2A, MTARC1, MTHFR, MUC20, MVB12A, MX1, MX2, MYBL1, MYCL, MYD88, MYL6B, MYO7A, MYO9A, MYOF, MYRIP, MZB1, NAGA, NCAPH, NCAPH2, NCF1, NCF4, NCK2, NCR3, NDFIP2, NDST1, NEBL, NECTIN2, NEDD1, NEK10, NEK4, NETO2, NEU1, NEU2, NF1, NFAM1, NFE2, NFYC, NHS, NIBAN2, NINJ1, NINL, NLN, NLRC3, NLRP12, NLRP7, NMNAT2, NMT2, NMU, NOL10, NOX4, NPC2, NPM1, NPM3, NPNT, NPR1, NQO2, NR1D1, NRN1, NTAN1, NTSR1, NUAK1, NUCB2, NUMB, NUP107, NUP62, OAS1, OAS2, OAS3, OASL, ODAD4, OGA, OGFR, OGFRL1, OGT, OLFM1, OLFM2, OLFML2A, OPLAH, OPTN, OR10T2, OR11H6, OR13F1, OR2C1, OR5A1, OR5AR1, OR5H1, OR5L2, OR5W2, OR7E24, ORC2, ORMDL1, OSBPL5, OTUD7B, OXER1, OXLD1, P2RX7, PAFAH1B1, PAK1, PALM3, PARP3, PARP9, PARVG, PAX7, PBX4, PCBP4, PCDH1, PCDHGA2, PCED1B, PCID2, PCLAF, PCNX2, PCSK7, PCYT2, PDE4DIP, PDGFD, PDGFRB, PDIA5, PDK1, PDLIM5, PDLIM7, PDZD4, PECAM1, PFKFB4, PGAM4, PGAP3, PHF10, PHF20L1, PHF21A, PHLPP2, PHOSPHO2, PHYHIP, PID1, PIDD1, PIK3C2B, PIK3R1, PIM1, PIP5K1A, PKDCC, PKIG, PKN3, PLA2G2C, PLA2G7, PLAAT2, PLB1, PLBD1, PLCG1, PLD3, PLEK2, PLEKHA1, PLEKHA5, PLEKHG3, PLEKHG4B, PLOD1, PLPPR2, PLSCR1, PLXDC2, PLXND1, PM20D2, PNMA1, PNOC, PNRC1, POC1A, POF1B, POLE4, POLR2E, POLR3C, POLR3GL, POLR3H, POTEE, POU2F1, PPAN-P2RY11, PPP2R2B, PPT1, PPT2, PPWD1, PRAME, PRDM1, PRDM12, PRELID1, PRKAA1, PRKCH, PRKCQ, PRKCZ, PRODH, PROSER2, PRPF40A, PRPF40B, PRRT2, PRSS23, PRSS53, PSD3, PSEN1, PSENEN, PSIP1, PSMB6, PSORS1C2, PTCH1, PTEN, PTF1A, PTGFRN, PTH2, PTPN22, PTPN4, PTPRJ, PTPRM, PTPRU, PUM3, PVR, PYCARD, PYDC1, QPCT, R3HCC1L, RAB11FIP4, RAB11FIP5, RAB20, RAB32, RAD1, RAD51AP1, RALGDS, RAPGEF6, RAPH1, RARA, RASA3, RASA4, RASAL3, RASGRP1, RAVER2, RB1, RBL2, RBM25, RBM3, RBP7, RCN2, RESF1, RET, RETN, RFC2, RFT1, RFTN2, RFX5, RGL4, RGPD5, RGS11, RHOB, RHOG, RHOH, RHOXF1, RHPN2, RIBC1, RIC8B, RIGI, RIN1, RINL, RLIG1, RMND5B, RNASE2, RNASE3, RNASE6, RNF113B, RNF125, RNF126, RNF13, RNF2, RNF207, RNGTT, RPA1, RPAP1, RPL17, RPL28, RPL34, RPL37, RPS10, RPS15A, RPS3A, RRBP1, RRP12, RRP15, RRP1B, RTCA, RUFY1, RUFY3, RUNX3, RXRG, S100A12, S100A9, S100PBP, S1PR1, S1PR5, SACK1B, SACS, SAMD4A, SAP30, SARM1, SATB1, SBF1, SBK1, SBNO1, SCARB2, SCD5, SCIMP, SCML4, SCNN1A, SDCBP2, SDCCAG8, SDSL, SECTM1, SEMA4B, SEMA4C, SENP1, SERF1A, SERF1B, SERPINA3, SERPINB10, SERPING1, SETBP1, SFMBT1, SH2D4B, SH2D6, SH3YL1, SHISA7, SHTN1, SIGIRR, SIGLEC1, SIGLEC14, SIGLEC5, SIRPA, SKAP1, SLC14A1, SLC15A3, SLC16A10, SLC19A1, SLC1A5, SLC1A7, SLC20A1, SLC24A4, SLC27A3, SLC29A3, SLC2A1, SLC2A4RG, SLC2A9, SLC30A1, SLC34A1, SLC35B4, SLC37A2, SLC38A1, SLC39A1, SLC39A11, SLC39A13, SLC43A2, SLC43A3, SLC49A3, SLC4A9, SLC66A2, SLC7A6OS, SLC7A7, SLC9A8, SLFN13, SLITRK4, SLX1A, SLX9, SMAD6, SMARCE1, SMCO4, SMIM14, SMPD2, SMYD3, SNAPC1, SNRK, SNRPD2, SNRPE, SNTB2, SNTG1, SNX1, SNX21, SNX24, SNX30, SOCS2, SORCS3, SOWAHA, SOX18, SP4, SPATA13, SPATA2L, SPATA31G1, SPATC1L, SPATS2L, SPC24, SPEF2, SPEM2, SPIN3, SPR, SPTLC2, SRA1, SRD5A1, SRGAP2, SRMS, SRP19, SRRM3, SRSF11, SRSF8, SSH1, SSR1, ST3GAL4, STAB1, STAT4, STAT5B, STK26, STPG1, STX11, STX7, STXBP2, SUFU, SUPV3L1, SURF4, SUSD3, SUV39H1, SYNE1, SYNE2, SYNGR3, SYNJ2, SYT14, SYTL1, SYTL2, SYTL3, TAB1, TACO1, TAF13, TAF15, TAFA1, TAGAP, TAGLN, TALDO1, TANC2, TARDBP, TAS2R10, TBC1D10C, TBL1X, TCF3, TCN1, TDRD1, TDRD9, TENT4A, TERF2, TEX28, TFE3, TFEC, TGM7, THEMIS, TIGD2, TIGIT, TIMM21, TIMM50, TIMP2, TIRAP, TK1, TLE5, TLR7, TM4SF5, TMBIM6, TMC8, TMEM108, TMEM121B, TMEM156, TMEM161B, TMEM167A, TMEM181, TMEM205, TMEM207, TMEM208, TMEM268, TMEM38A, TMEM67, TMEM74, TMEM89, TMIE, TMTC3, TMUB1, TNFRSF10B, TNFRSF10C, TNFRSF17, TNFRSF1A, TNFSF13B, TNIK, TNIP2, TNK2, TNRC18, TNRC6C, TOM1, TOP3A, TOR1AIP2, TOR4A, TP53INP1, TPST1, TRABD, TRAF3IP3, TRAPPC10, TREM1, TRIM41, TRIM7, TRIP12, TRNT1, TROAP, TRPC3, TRPM2, TRPM4, TRPV1, TSBP1, TSEN34, TSEN54, TSPAN11, TSPAN17, TSPAN5, TSPAN6, TSPO, TTC23L, TTC39B, TTC7A, TXNDC11, TXNDC5, UAP1, UBE2C, UBE2D3, UBE2E2, UBE2H, UBE2R2, UBE2W, UBE3C, UBQLN3, UBR1, UBXN11, UFD1, UNC5D, UNC93B1, UROS, USP14, USP47, USP53, UTS2, VAMP4, VCL, VDAC1, VEGFA, VPS35, VSTM1, VSTM2A, WASHC4, WDFY4, WDR20, WDR35, WDR38, WDR75, WHRN, WNT5B, XIRP1, XYLT2, YES1, ZBED5, ZBTB35, ZBTB5, ZC2HC1B, ZCCHC14, ZDHHC14, ZDHHC23, ZFHX2, ZFP69B, ZFP91, ZFYVE28, ZMIZ2, ZMYM1, ZMYM2, ZNF10, ZNF101, ZNF14, ZNF181, ZNF217, ZNF236, ZNF251, ZNF266, ZNF292, ZNF345, ZNF385A, ZNF428, ZNF493, ZNF512B, ZNF521, ZNF527, ZNF529, ZNF646, ZNF672, ZNF676, ZNF681, ZNF683, ZNF7, ZNF721, ZNF814, ZNF831, ZNF839, ZSCAN25, ZSCAN26, ZSCAN31, ZWINT

Column: Table_3.xlsx-Sheet2-Supplementary_Table_S3_A_list_of_differentially_expressed_genes_identified_as_significantly_correlated_with_the_observed_changes_in_pulse_wave_velocity
Caption: genes, the strongest correlations were observed for NPM1, GLYATL1, PPWD1, DDAH1, PCYT2, and ABCA4 (**Supplementary Table 3**)  Click here for additional data file
Genes (23): ABCA4, AGBL4, ALDH8A1, ANKRD26, AP2M1, CDC42SE2, DDAH1, IPO11, KCNJ15, KIF3A, NEDD1, NPM1, OPLAH, OR11H6, PLEKHG4B, PPWD1, PUM3, RPN2, SMPD2, STARD7, SYT14, VCL, ZNF14
